Paper: PMC9631451
Source: Rummagene, which extracts columns of genes from supplementary tables. Genes are given as human symbols even where the study used another organism, and not in the table's order.

Column: Table3.XLSX-Sheet1-Pathogenic_gene_of_Lung_cancer
Caption: Click here for additional data file
Genes (1243): A2M, ABCA1, ABCA4, ABCB1, ABCB6, ABCC1, ABCC11, ABCC2, ABCC3, ABCC4, ABCC5, ABCE1, ABCF1, ABCG2, ABL1, ACACA, ACE, ACKR3, ACLY, ACP1, ACTB, ACTN4, ACY1, ADAM28, ADAM8, ADAM9, ADCYAP1, ADH1C, ADH5, ADRA1A, ADRA2B, AFAP1L2, AGER, AGT, AHR, AHRR, AICDA, AIMP2, AKR1A1, AKR1B10, AKR1C1, AKR1C3, AKT1, AKT2, AKT3, ALB, ALDH1A1, ALDH2, ALDH7A1, ALK, ALKBH3, ALOX15, ANGPT1, ANGPTL1, ANKRD36B, ANPEP, ANXA1, ANXA2, ANXA5, APAF1, APC, APEX1, APOC3, APOE, APOM, AQP3, AQP5, AR, ARCN1, ARHGAP24, ARHGDIB, ARHGEF2, ARL11, ASCL1, ASH1L, ASS1, ATF2, ATF3, ATG7, ATM, ATN1, ATP2C1, ATR, AURKA, AURKB, AVP, AVPR1A, AXIN1, AXIN2, AXL, AZGP1, B2M, B3GAT1, BAG6, BAK1, BAP1, BAX, BBC3, BCAR1, BCL10, BCL2, BCL2L1, BCL2L11, BCL2L2, BDNF, BECN1, BHLHE41, BIRC2, BIRC3, BIRC5, BIRC7, BLM, BMI1, BMP2, BMP4, BMS1, BMX, BRAF, BRCA1, BRCA2, BRD2, BRD4, BRF2, BRINP1, BRMS1, BRS3, BSG, BTBD7, BTG2, BTG3, BTRC, BUB1, BUB1B, C2, CABLES1, CABYR, CACNA2D2, CADM1, CALCA, CALM1, CALM2, CALM3, CALU, CAMP, CARD10, CASP2, CASP3, CASP5, CASP7, CASP8, CASP9, CAT, CAV1, CAVIN3, CBLL2, CBR1, CBS, CCAR2, CCDC6, CCK, CCL2, CCL20, CCL21, CCL22, CCL5, CCN1, CCN2, CCN4, CCNA1, CCNB1, CCNB2, CCND1, CCND2, CCP110, CCR2, CCR6, CCR7, CD24, CD274, CD33, CD40LG, CD44, CD59, CD74, CD82, CD9, CDC123, CDC20, CDCP1, CDH1, CDH13, CDH2, CDK1, CDK2, CDK4, CDK7, CDKN1A, CDKN1B, CDKN1C, CDKN2A, CDKN2B, CDKN2C, CDX2, CEACAM1, CEACAM3, CEACAM5, CEACAM7, CEBPA, CEBPB, CEP43, CES1, CETN1, CFH, CFL1, CFLAR, CFTR, CGA, CHEK1, CHEK2, CHFR, CHGA, CHI3L1, CHKA, CHL1, CHPT1, CHRNA1, CHRNA3, CHRNA4, CHRNA5, CHRNA7, CHRNB4, CHUK, CIB1, CILK1, CIMIP1, CIP2A, CIRSR, CKAP4, CKB, CLCA2, CLDN1, CLDN18, CLDN7, CLPTM1L, CLU, CMA1, CNOT6, COL11A2, COL18A1, COL4A2, COL4A5, COMMD3-BMI1, COMT, COX17, COX8A, CPD, CPE, CPSF4, CREB1, CREBBP, CRH, CRK, CRKL, CRMP1, CRP, CRTAP, CRTC1, CRTC2, CRYGD, CRYZ, CSF1, CSF1R, CSF2, CSF3, CSH1, CSH2, CSNK2A2, CT45A1, CTAG1A, CTAG1B, CTCF, CTCFL, CTLA4, CTNNB1, CTNND1, CTNND2, CTSB, CUL3, CUL4A, CUX1, CXCL1, CXCL12, CXCL14, CXCL5, CXCL8, CXCR1, CXCR2, CXCR4, CXCR6, CYGB, CYP17A1, CYP1A1, CYP1A2, CYP1B1, CYP24A1, CYP27B1, CYP2A13, CYP2A6, CYP2B6, CYP2C19, CYP2C9, CYP2D6, CYP2E1, CYP3A4, CYP3A5, CYP4F3, CYTIP, DAB2, DACH1, DACT2, DAP, DAPK1, DCBLD2, DCLK3, DCTN6, DDB2, DDC, DDIAS, DDIT3, DDR1, DDR2, DDX3X, DECR1, DHDDS, DIABLO, DICER1, DIP2C, DKK1, DLC1, DLD, DLEC1, DLL4, DLX5, DMBT1, DMP1, DNAI7, DNAJB4, DNM1L, DNMT1, DNMT3A, DNMT3B, DOCK8, DPYD, DPYSL5, DROSHA, DSG3, DSP, DUSP1, DUSP6, DVL1, DVL3, E2F1, E2F3, EBI3, EBNA1BP2, EDNRA, EDNRB, EEF1A1, EFEMP1, EGF, EGFR, EGR1, EIF3A, EIF3E, EIF4E, EIF4EBP1, EIF4G1, ELANE, ELAVL2, ELAVL4, EML4, EMP1, ENG, ENO1, ENO2, EP300, EPAS1, EPB41L3, EPCAM, EPHA2, EPHA3, EPHA7, EPHB2, EPHB3, EPHB4, EPHB6, EPHX1, ERBB2, ERBB3, ERBB4, ERCC1, ERCC2, ERCC5, ERCC6, ERG, ERGIC3, ERRFI1, ESR1, ESR2, ETS2, ETV4, ETV5, EWSR1, EZH2, EZR, F2R, F2RL3, F3, FAM168A, FAS, FASLG, FASN, FAT4, FBLN5, FEN1, FEV, FGF1, FGF19, FGF2, FGF9, FGFR1, FGFR2, FGFR3, FGFR4, FHIT, FLT4, FN1, FOLH1, FOLR1, FOSL1, FOXA1, FOXA2, FOXF1, FOXM1, FOXO1, FOXO3, FRAT1, FRY, FSD1, FSD1L, FST, FSTL1, FUS, FUT1, FUT4, GAB1, GAB2, GABPA, GADD45A, GADD45G, GALR2, GAPDH, GAS6, GAST, GATA2, GATA6, GC, GCLC, GDE1, GDF10, GDF15, GDNF, GGCT, GHRH, GJA1, GJB1, GLB1, GLI1, GLIPR1, GORASP1, GPC5, GPR42, GPRC5A, GPX1, GPX3, GRP, GRPR, GSK3B, GSN, GSPT1, GSTK1, GSTM1, GSTM2, GSTM3, GSTP1, GSTT1, GTF2IRD1, GZMB, H2AX, HBE1, HDAC1, HDAC2, HDAC9, HES1, HGF, HIF1A, HK1, HK2, HLA-A, HLA-B, HLA-C, HLA-DQA1, HLA-DRB1, HMGA1, HMGA2, HMGB1, HMOX1, HNRNPA2B1, HNRNPC, HNRNPDL, HOPX, HORMAD2, HOXA1, HOXA5, HOXA9, HOXD3, HPGD, HPGDS, HPR, HPRT1, HPSE, HRAS, HSD17B6, HSP90AA1, HSP90AB1, HSPA1A, HSPA1B, HSPA2, HSPA4, HSPA5, HSPB1, HSPB2, HSPB3, HTATIP2, HTRA3, HYAL1, HYAL2, HYKK, IBSP, ICAM1, ID1, IDO1, IFI27, IFNA1, IFNA13, IFNB1, IFNG, IGF1, IGF1R, IGF2, IGFBP2, IGFBP3, IGFBP4, IGFBP7, IKBKB, IL10, IL12A, IL13, IL15, IL17A, IL17B, IL17D, IL17F, IL18, IL18R1, IL1A, IL1B, IL1RN, IL2, IL24, IL2RA, IL32, IL33, IL4, IL6, IL6R, IL7, IL7R, ING4, INSM1, INSR, IREB2, IRS1, IRS2, ISG20, ITGA2, ITGA5, ITGAM, ITGAV, ITGAX, ITGB1, ITGB3, ITK, JAG1, JAK2, JAK3, JUN, JUNB, KAT5, KCNA3, KDM2A, KDM5B, KDR, KEAP1, KHSRP, KIF14, KIF22, KIF4A, KIF5B, KIT, KL, KLF17, KLF4, KLF5, KLF6, KLHL1, KLK8, KPNA2, KRAS, KRT18, KRT19, KRT20, KRT7, KRT8, KRT81, L1CAM, LAMC2, LAPTM4B, LATS2, LBX1, LCK, LCN2, LEP, LEPR, LGALS1, LGALS3, LGALS3BP, LIG1, LIG4, LILRB1, LIMD1, LIN28A, LIN28B, LMLN, LMNA, LMO3, LOX, LOXL2, LPAR2, LRP1, LTA, LUM, LZTS1, MAD1L1, MAD2L1, MAGEA2, MAGEA3, MAK16, MAP2K1, MAP2K4, MAP2K7, MAP3K20, MAP3K8, MAPK1, MAPK12, MAPK14, MAPK3, MAPK6, MAPK8, MAPK9, MARCKS, MARCKSL1, MARK2, MAX, MBD1, MBD2, MBD3, MBL2, MCAT, MCC, MCL1, MCRS1, MCTS1, MDK, MDM2, MDM4, ME1, MED12, MED19, MEF2D, MEN1, MET, MFSD2A, MGMT, MIA, MICA, MKS1, MLH1, MMP1, MMP10, MMP12, MMP13, MMP14, MMP2, MMP3, MMP7, MMP8, MMP9, MOK, MPG, MPO, MRC1, MSH2, MSH3, MSH5, MSI1, MSLN, MSMB, MSR1, MST1, MST1R, MT-CO2, MTA1, MTAP, MTDH, MTG1, MTHFR, MTOR, MTR, MTRR, MUC1, MUC4, MUC5AC, MUTYH, MVP, MXI1, MYC, MYCL, MYCN, MYLK, MYO18B, MZB1, NAT1, NAT2, NBN, NCAM1, NCOA3, NCOA6, NDRG1, NEDD4L, NEDD9, NEIL2, NES, NEU1, NEURL1, NF1, NF2, NFE2L2, NFKB1, NFKBIA, NGF, NINL, NKX2-1, NLRP2, NMB, NMBR, NME1, NME2, NOD2, NOLC1, NOS2, NOTCH1, NOTCH2, NOTCH3, NPPA, NPRL2, NQO1, NR0B2, NR1I2, NR3C1, NR4A3, NRAS, NRG1, NRP1, NRP2, NSD1, NSD2, NSD3, NTRK1, NTRK2, NTRK3, NTS, NTSR1, NUCLEOLIN, NUDT1, NUF2, NUMB, OBP2A, OGG1, OPRM1, OPRPN, OXT, OXTR, PAEP, PAH, PAK1, PAK4, PAM, PARP1, PAX3, PAX5, PAX8, PCNA, PDCD1, PDCD4, PDGFRB, PDK1, PDPN, PEBP4, PECAM1, PFN2, PGBD1, PGBD3, PGF, PGR, PIAS3, PIGR, PIK3C2B, PIK3CA, PIK3CB, PIK3CD, PIK3CG, PIM1, PIN1, PKM, PLA2G10, PLA2G1B, PLA2G2A, PLA2G4A, PLA2G6, PLAU, PLAUR, PLB1, PLEK, PLG, PLK1, PLRG1, PMAIP1, PMEPA1, PML, PNO1, POLD4, POLK, POLL, POLR1G, POMC, PON1, POR, POSTN, POT1, POTEF, POU3F2, POU5F1, PPARA, PPARD, PPARG, PPIA, PPIG, PPP1R13L, PPP1R18, PPP2R1B, PRB2, PRDM1, PRDM2, PRDX1, PRDX2, PRDX6, PRIMA1, PRKAA1, PRKAA2, PRKAB1, PRKCA, PRKCB, PRKCE, PRKCI, PRKDC, PRKN, PRMT5, PROM1, PRR11, PRRT2, PRRX1, PSG2, PSMA4, PSMD2, PSMD9, PTBP1, PTEN, PTGIS, PTGS2, PTH, PTHLH, PTK2, PTK2B, PTN, PTP4A1, PTPA, PTPN11, PTPN13, PTPRD, PTPRG, PTPRU, PTTG1, PXN, PYCARD, RAB3GAP1, RAB40B, RAC1, RACK1, RAD17, RAD18, RAD51, RAD52, RAD9A, RAF1, RALBP1, RAP1A, RARA, RARB, RASA1, RASSF1, RASSF2, RASSF5, RASSF7, RASSF8, RB1, RBBP6, RBL2, RBM10, RBM5, RBM6, RBMS3, RCVRN, RECK, REG1A, RELA, REN, REST, RET, RETN, REV3L, RGCC, RGS17, RHOA, RICTOR, RIMS2, RIOX2, RNASE3, ROBO1, ROS1, RPE65, RPL36A, RPS6KA1, RPSA, RRM1, RUNX3, S100A1, S100A12, S100A13, S100A14, S100A2, S100A4, S100A7A, S100B, SAT1, SATB1, SATB2, SCD, SCGB1A1, SCGB3A1, SCGN, SCT, SDF4, SEC14L2, SECISBP2L, SEMA3B, SEMA3F, SEMA4B, SEMA6A, SERPINA1, SERPINB2, SERPINB3, SERPINB4, SERPINB5, SERPINE1, SERPING1, SESN2, SETD2, SETDB1, SEZ6L, SFTPA1, SFTPA2, SFTPB, SFTPD, SGCG, SGO1, SGSM3, SHH, SHISA3, SHMT1, SHOX2, SIAH2, SIRT1, SIRT5, SKA2, SKP2, SLC12A9, SLC16A1, SLC1A5, SLC22A3, SLC25A3, SLC27A3, SLC2A1, SLC2A10, SLC2A2, SLC2A4RG, SLC3A2, SLC44A1, SLC45A2, SLC4A9, SLC5A5, SLC67A1, SLC6A3, SLCO1B3, SLCO6A1, SLIT2, SLIT3, SLU7, SMAD2, SMAD3, SMAD4, SMARCA1, SMARCA2, SMARCA4, SMO, SMUG1, SNAI1, SOAT1, SOCS1, SOCS3, SOD1, SOD2, SOSTDC1, SOX1, SOX2, SOX4, SOX7, SOX9, SP1, SPAG9, SPARC, SPHK2, SPINK7, SPP1, SPRY2, SRC, SRRM2, SRSF1, SRSF2, SRY, SST, SSTR1, SSTR2, SSTR4, SSTR5, ST13, ST14, ST8SIA4, STAT1, STAT3, STAT5A, STAT5B, STIP1, STK11, STK33, STMN1, SULF2, SULT1A1, SUV39H2, SYCE1L, SYP, SYT1, TAC1, TACSTD2, TAGLN, TAP1, TAPBP, TBC1D9, TBK1, TBX1, TBXA2R, TCF19, TCF21, TCF7L2, TCHP, TDP2, TEAD1, TENT4A, TEP1, TERT, TET1, TFDP1, TFPI2, TFRC, TGFA, TGFB1, TGFBI, TGFBR1, TGFBR2, TGM2, THBS1, THRB, TICAM2, TIMM8A, TIMP1, TIMP3, TJP1, TLE1, TLR4, TLR9, TM7SF2, TMED7, TMED7-TICAM2, TMEM132D, TMPRSS13, TMPRSS2, TMPRSS4, TNC, TNF, TNFRSF10A, TNFRSF10B, TNFRSF10D, TNFRSF11A, TNFSF10, TNKS, TNS4, TOP1, TOP2A, TP53, TP53AIP1, TP53BP1, TP63, TP73, TPO, TPX2, TRAF6, TRIM21, TRIM24, TRIM28, TRPA1, TRPM8, TSBP1, TSC1, TSG101, TSPAN12, TSPO, TTF1, TTN, TTR, TUBA1B, TUSC1, TUSC2, TWIST1, TWSG1, TXN, TXNRD1, TYMS, UBA7, UBE2I, UBE2N, UCHL1, UCN3, UCP2, UGT1A1, UGT1A6, UGT1A7, UGT2B17, UHRF1, USF2, USP14, USP18, USP33, UVRAG, VAV1, VDR, VEGFA, VEGFC, VEGFD, VHL, VIM, VIP, VIPR1, VIPR2, WDR77, WDTC1, WEE1, WIF1, WLS, WNK1, WNT5A, WNT7A, WT1, WWOX, WWTR1, XIAP, XPA, XPC, XPR1, XRCC1, XRCC3, XRCC5, XRCC6, YAP1, YWHAZ, YY1AP1, ZEB1, ZEB2, ZHX2, ZIC1, ZMYND10, ZNF322, ZNF654, ZNRD2
